Paper: PMC8722101
Gene lists read by software from the paper's tables and supplementary files (Rummagene). Names were converted to human gene symbols, whatever the organism studied; row order is not kept.

Column: 12958_2021_871_MOESM2_ESM.xlsx-909DEGs-HGNC_SYMBOL
Caption: the adenomyosis group (the entire list of 909 DEGs is presented in Additional file **2**)  Additional file 2
Genes (830): ABCA1, ABCA7, ABCD1, ABCD2, ABCG1, ABHD15, ABLIM1, ABLIM3, ACSBG1, ACSS1, ACSS2, ACTG1, ADAM23, ADAMTSL1, ADAMTSL2, ADCY7, ADGRG6, ADGRL4, ADH1B, ADH4, ADIPOR1, AGO1, AGR3, AHR, AK5, AKR1C1, ALDH1A2, ALKBH4, AMH, AMIGO1, ANAPC2, ANK2, ANKRD26, ANKRD31, ANKRD50, ANKRD53, ANO4, ANXA1, AP5B1, APBA3, APC2, APEH, AR, ARF5, ARHGAP1, ARHGAP42, ARHGEF18, ARL13B, ARNT2, ARPC3, ARSA, ARSB, ASAH2, ASB6, ASPH, ATOH8, ATP13A2, ATP2A2, ATP2C2, ATP5PD, ATP6V0E1, ATXN7L3, AVPR1A, AZGP1, BAHD1, BATF2, BCKDHA, BCL2L14, BCOR, BCORL1, BCR, BDKRB1, BGN, BICC1, BICDL2, BIN3, BLOC1S3, BLOC1S5, BMERB1, BMP8B, BPHL, BRF1, BSPRY, BST2, BTBD6, BUD31, C18orf54, C4orf36, C9orf40, CA9, CACFD1, CACHD1, CACNA1D, CACNA1F, CACNB1, CADM3, CADM4, CADPS, CALN1, CAMSAP3, CARD8, CASP8AP2, CASZ1, CATSPER2, CCBE1, CCDC12, CCDC198, CCDC71L, CCDC82, CCDC88A, CCL21, CCNJL, CCZ1, CD109, CD151, CD1C, CDC34, CDH6, CDKL1, CDR2L, CEACAM19, CENPX, CEP112, CEP126, CEP135, CEP44, CEP83, CERK, CERS1, CERS6, CES1, CFI, CHKA, CHL1, CHMP1A, CHMP2A, CHMP4C, CHN1, CHRNA10, CIB1, CKAP4, CLCN4, CLDN7, CLEC18B, CLIC1, CLP1, CMTM2, CNNM1, CNTLN, CNTNAP3, CNTNAP3B, COL21A1, COMMD1, COPS5, CORO2A, CPED1, CPNE5, CPNE8, CRACR2B, CRB3, CRIP2, CRIPTO, CRISPLD2, CRK, CRMP1, CROCC2, CRY2, CYP24A1, CYP2E1, CYP3A4, CYREN, CYSTM1, CYYR1, DAB2, DACH1, DBNL, DCAF12L1, DCBLD1, DCDC2, DCST2, DEFB1, DENND4A, DESI1, DHPS, DHX57, DIP2C, DNAJC1, DNAL4, DNASE1L1, DND1, DOK5, DPP7, DRAM1, DTWD2, DTX4, DUSP14, DUSP8, DYNC2I2, DYNLT5, EDNRA, EFCAB10, EFHD2, EIF2AK2, EIF4EBP2, ELF4, ELK3, ELOVL1, EMCN, ENDOD1, ENOX1, ENPP2, EPHA4, EPM2A, EPOR, ERC2, ERP27, ERP29, ESM1, ETV1, EVA1B, EVC, EXOC3L2, FABP3, FADD, FAM110B, FAM131A, FAM162B, FAM76A, FARS2, FBXL16, FBXO10, FCGR3A, FGD6, FILIP1, FKBP4, FKBP7, FLAD1, FLT1, FNDC10, FOXC1, FOXD2, FOXO1, FREY1, FRMPD2, FSD1, FSIP1, FTH1, FUT3, FXR2, FZD8, GABRB3, GALNS, GALR3, GATAD2A, GBA1, GBGT1, GBP4, GCC1, GCH1, GCK, GIPR, GJC2, GJD3, GK, GLRX2, GLYCTK, GMIP, GNAI1, GNG10, GNG2, GNPTG, GOLGA1, GOLM2, GPNMB, GPR45, GRAMD2A, GRAMD2B, GSTM5, GSTZ1, GUCY1A2, GYS1, H2AJ, H3-4, H4C4, HAGH, HCAR1, HDAC9, HEBP2, HECTD3, HERC5, HEXA, HEXIM1, HGFAC, HOXA13, HPGD, HPS6, HS1BP3, HSBP1L1, HSD17B2, HSD17B3, HSF1, HSF4, HSPA2, HTATIP2, HTR7, HUS1B, HYAL3, IAH1, ID1, IDO2, IER2, IFI44, IFI44L, IFT172, IGHMBP2, IGSF9B, IL17RE, IL17REL, IL20RA, IL7R, INKA1, IQANK1, ISG20, ISG20L2, ISM1, JAG1, JAKMIP1, JAKMIP2, JAKMIP3, JMJD1C, JMJD6, JOSD1, JOSD2, JUND, KANSL1L, KCNS1, KCTD4, KDF1, KEAP1, KHNYN, KIF3A, KLF13, KLHL3, KLHL5, KLK10, KPNA5, KREMEN2, KRT7, KRT81, LAMP3, LASP1, LEAP2, LENG9, LGALS3, LINGO4, LIPA, LIPH, LMNA, LMO4, LMTK3, LPAR1, LPCAT3, LPIN2, LPXN, LRCH2, LRP6, LRRC19, LRRC49, LRRC8D, LRRD1, LRRFIP2, LRTM3, LTB4R, LURAP1, LXN, LYG2, MACC1, MAGI2, MAGI3, MAN1B1, MAP1LC3A, MAP1S, MAP2K3, MAP3K9, MAPK10, MAPK11, MAPK8IP1, MARCHF2, MECR, MED18, MEF2C, MEIOC, METTL13, MGAT4B, MICA, MIGA2, MISP3, MMD, MMP23B, MMRN1, MNS1, MOCS1, MOGAT1, MOXD1, MPC1, MPP1, MPST, MPZL3, MRPL18, MRPL19, MRPL41, MSH4, MSI2, MTMR11, MUC13, MX1, MX2, MYH11, MYL12A, MYLIP, MYLK, MYO16, N4BP2, N4BP3, NADSYN1, NAGLU, NAPSA, NAXD, NDOR1, NECTIN4, NELFB, NFKBIA, NGEF, NIBAN2, NKIRAS2, NLGN1, NLRX1, NOCT, NODAL, NOL3, NOMO2, NOMO3, NOSIP, NPC1, NPC2, NPNT, NR2F6, NRP2, NUDT8, NYAP1, OAS2, OAS3, OGDH, OGDHL, OLFML1, OPLAH, OR1J2, OR1J4, OR1N2, OR1Q1, OR52B6, OSBPL10, OXCT2, P2RX7, PALLD, PANX2, PAPSS1, PATL2, PBOV1, PCDH1, PCDH9, PCDHA13, PCK2, PCNX2, PCP2, PCYT2, PDCD1, PDE3A, PDGFB, PDGFRA, PDRG1, PDZD8, PDZRN3, PER2, PEX16, PGAP1, PGAP6, PGF, PGR, PHF14, PHKG2, PIGT, PIP4K2C, PITRM1, PKP3, PLEKHA8, PLEKHH3, PLEKHM3, PLEKHS1, PLET1, PLG, PLPP1, PMM1, PMVK, POLR2A, POPDC2, POTEJ, PPARGC1A, PPP1R36, PPP1R3D, PPP1R7, PPTC7, PRAP1, PRB2, PRB3, PRDX1, PRDX6, PRELID2, PRICKLE3, PRKD2, PRKG1, PRLR, PROB1, PROM1, PROX1, PROZ, PRSS16, PRSS3, PRSS48, PRSS8, PSD4, PSMD7, PTGER1, PTGER2, PTGER3, PTGFR, PTPA, PTPN13, PTPN20, PTPRF, PTPRT, PTPRZ1, PWWP2B, PWWP3B, QRICH2, RAB15, RAB40C, RAC3, RAD50, RADX, RALBP1, RARB, RASEF, RASGRP4, RBKS, RBM20, RBMX, RBP7, RBPJ, RBPMS, RELN, RFLNB, RFX2, RFX3, RGCC, RGL1, RGL3, RGPD4, RHBDL1, RHEX, RHOJ, RILP, RINL, RIPOR2, RMDN3, RNASE1, RNASEH2A, RNF10, RNF133, RNF7, RORB, RORC, RPP25, RSRC2, RTCA, RYR2, S1PR2, SACK1B, SACK1F, SAMD1, SAMD15, SAMD9L, SCG5, SCGB2A2, SCIN, SCML2, SCNN1D, SCRIB, SDC4, SDHAF1, SECISBP2, SELENOW, SELL, SELP, SEMA3A, SEMA3E, SERHL2, SERPINI2, SERTAD1, SESN3, SFMBT1, SFRP1, SH3GLB2, SHANK2, SHISA8, SHROOM3, SIGLEC5, SIK1, SLC12A7, SLC14A1, SLC15A3, SLC16A14, SLC22A7, SLC23A2, SLC24A1, SLC25A42, SLC2A3, SLC2A4RG, SLC36A4, SLC38A1, SLC3A2, SLC41A1, SLC41A2, SLC43A2, SLC43A3, SLC45A2, SLC46A3, SLC66A2, SLC67A1, SLC7A11, SLC9A9, SLCO5A1, SLIT3, SMAP1, SMAP2, SMARCE1, SMIM26, SMPDL3B, SMYD2, SNORC, SNX11, SORL1, SP140L, SPAG17, SPATA2L, SPATA31G1, SPINT1, SPINT2, SPON1, SPRYD3, SQOR, SQSTM1, SREBF1, SRMS, STAT1, STBD1, STING1, STK32B, STK40, STMND1, STXBP1, STXBP4, STYXL1, SUGCT, SUMF2, SUN2, SV2A, SVEP1, SVIL, SWI5, SYN3, SYNC, SYNE1, SYNE3, SYT11, TAF13, TBC1D16, TBC1D9B, TBCK, TBXAS1, TCAP, TCF4, TEDC1, TENM3, TERF1, TGFB2, TGFBR3, TGM4, THEM5, THSD7A, TINF2, TJP2, TLCD1, TLE4, TLN2, TLR10, TMC4, TMED6, TMEM101, TMEM119, TMEM150C, TMEM184A, TMEM200A, TMEM220, TMEM238, TMEM25, TMEM53, TMEM71, TMEM72, TMPRSS3, TNFRSF10C, TNFRSF11A, TNFSF8, TNK1, TNNI1, TOB1, TOB2, TOLLIP, TOM1, TPD52L1, TPRN, TPST2, TRAF4, TRAPPC1, TRAPPC6A, TRHDE, TRIM8, TRO, TRPM4, TSACC, TSEN54, TSKU, TSLIG3B, TSPAN14, TSPAN33, TSPAN6, TSPEAR, TSPO, TST, TSTD1, TTC39B, TUBA1C, TUBB4B, TUSC2, TWF2, UBAP1, UBAP1L, UBE2E2, UBE2G1, UBE2H, UBE2Z, UBL4A, UBL7, UBTF, UCK1, UCP2, UGDH, UPF1, UPK1B, USP18, USP27X, VPS18, VPS4A, VSIG2, VWCE, VXN, WBP1L, WDFY4, WDR35, WDR82, WDR91, WFDC1, WFIKKN1, WHRN, WIPI1, XAB2, XAF1, XBP1, YDJC, ZBTB40, ZBTB42, ZBTB7B, ZC3H12A, ZC3HAV1, ZDHHC12, ZEB2, ZFAND6, ZFP37, ZFTRAF1, ZKSCAN2, ZKSCAN7, ZNF10, ZNF107, ZNF157, ZNF267, ZNF280C, ZNF286A, ZNF3, ZNF300, ZNF324, ZNF385D, ZNF417, ZNF438, ZNF444, ZNF474, ZNF521, ZNF532, ZNF552, ZNF578, ZNF600, ZNF608, ZNF618, ZNF620, ZNF676, ZNF678, ZNF750, ZNF787, ZP1, ZSCAN18, ZSCAN23

Column: 12958_2021_871_MOESM3_ESM.xlsx-samo_p_0_05-SYMBOL; 12958_2021_871_MOESM3_ESM.xlsx-vsi_p_0_05_brez_NA-HGNC_SYMBOL; 12958_2021_871_MOESM1_ESM.xlsx-Adenomyosis_DEGs_from_RNA-seq-Gene
Caption: of 8 adenomyosis cases and 5 control endometrial samples with confirmed receptive phase provided **3**  Additional file 3
Genes (324): ABCA1, ABHD12B, ABHD15, ABITRAM, ACOT7, ACP5, ACSS2, ACVR1C, ADAMTS17, ADAMTS5, ADAMTSL1, ADAMTSL2, ADGRF3, ADGRL4, AGTPBP1, AK5, ALK, ALPK3, AMH, AMIGO1, ANGPTL5, ANKRD18A, ANKRD40CL, ANKRD53, ANKS1B, ANO4, ANOS1, AP5B1, APOM, APP, ARAP2, ARSA, ASAH2, ATOH8, ATP1B2, ATP2B1, ATP2C2, ATP6V0E1, AZGP1, B9D1, BGN, BICC1, BMP8B, BST2, BUB1B, C12orf75, C3orf52, C5orf63, CACFD1, CADM4, CARD10, CARD16, CCDC152, CCDC198, CCDC82, CCER2, CD101, CD109, CD1C, CD200, CD209, CDH15, CDH24, CDH6, CDHR1, CEACAM19, CEP44, CHL1, CHMP4C, CHRNA7, CISD1, CLEC7A, CMC1, CNKSR3, CNTNAP3, CNTNAP3B, COL21A1, COL26A1, COL4A6, CPSF1, CPVL, CRYL1, CYBB, CYGB, CYREN, DCBLD1, DCDC2, DEFB1, DHX58, DLX3, DNAH5, DND1, DOK5, DTX4, EIF2AK2, EPM2A, EPOR, ERC2, ERN2, FAM131A, FAM81A, FAT1, FAT2, FGD2, FGFR4, FGL2, FILIP1, FOXC1, FOXD4L4, FSD1, FUT3, GABARAPL1, GABRR2, GBGT1, GNAI1, GNG10, GNRHR, GOLGA8T, GRIN3A, GSTO1, GSTZ1, GZMK, H3-4, HBB, HEXA, HORMAD1, HPS6, HSBP1L1, HSD17B2, HSD17B3, HTATIP2, HTR1D, HYAL3, IFI35, IFI44L, IFIT1, IFITM1, IHH, IL10RB, IMPG2, INKA1, IRF6, ISG15, JOSD1, KCTD14, KLHL14, KLK10, KRT7, LAMP3, LCK, LIPH, LMO4, LRTM3, LTB4R, LTBP2, LY6E, LYST, MAGI3, MALRD1, MICA, MIGA2, MLKL, MMP23B, MOCOS, MPST, MPZL3, MRPL1, MSI2, MUC13, MUC5B, MX1, MYH11, MYLIP, MYO7B, MYOM3, NECTIN4, NGEF, NOSTRIN, NPC1, NPNT, NYAP1, OAS2, OAS3, ODAM, OGDHL, OR1J4, OR1Q1, PALLD, PARP10, PCDHA9, PCNX2, PDCD1, PDCD2L, PDE1C, PDE3A, PDLIM5, PIERCE1, PIK3CB, PINK1, PLEKHA6, PLEKHS1, PLG, PLS1, PLXNB3, PNPLA8, POTEJ, PPARGC1A, PPIC, PPM1J, PPP1R27, PPTC7, PROZ, PRSS16, PTGER1, PTPRZ1, PXYLP1, QRICH2, RAB39A, RAET1G, RALBP1, RASEF, RASGEF1B, RASGRP4, RASL10A, RBL1, RBP7, RBPMS, RELN, RFLNB, RFX2, RGL1, RGS7BP, RHOJ, RNASE1, RNASE6, RNF113B, RNF19B, RORB, RTP4, RUNDC3A, S1PR4, SAMD9L, SCAMP5, SCGB2A2, SCIN, SELL, SEMA3E, SERHL2, SETD9, SFT2D2, SGSM1, SH3GLB2, SHISA3, SIDT2, SIGLEC5, SKA3, SLC14A1, SLC15A3, SLC26A8, SLC2A3, SLC2A5, SLC43A2, SLC46A3, SLC4A10, SLC60A1, SLC7A11, SMARCE1, SMYD2, SNX25, SOCS2, SOD3, SOHLH2, SPEG, SPTLC3, STAT1, STK32B, STXBP1, SUSD2, SYN3, SYNE3, TAOK1, TAS2R43, TBXAS1, TCAP, TCEAL5, TGM4, THSD7A, TLR10, TMEM119, TMEM150C, TMEM252, TMEM71, TMPRSS11D, TMPRSS13, TMPRSS3, TNNI1, TRIM14, TRIM22, TRMT10C, TRPC5, TRPM8, TSPAN33, TSPAN8, TST, UBA7, UBE2E2, UBE2H, UPK1B, VSIG2, WDR82, WDR91, WFDC1, XG, YBEY, ZC3HAV1, ZNF215, ZNF234, ZNF267, ZNF417, ZNF486, ZNF552, ZNF578, ZNF600, ZP1

Column: 12958_2021_871_MOESM3_ESM.xlsx-up-SYMBOL
Caption: of 8 adenomyosis cases and 5 control endometrial samples with confirmed receptive phase provided **3**  Additional file 3
Genes (138): ABCA1, ABHD12B, ABHD15, ABITRAM, ACSS2, ADAMTS17, ADAMTS5, ADAMTSL2, AGTPBP1, ALK, AMH, ANGPTL5, ANKRD18A, ANKRD40CL, ANKRD53, ANOS1, AP5B1, APOM, ARAP2, ARSA, ATOH8, ATP2B1, ATP6V0E1, AZGP1, BMP8B, C3orf52, C5orf63, CACFD1, CARD16, CCDC152, CD101, CD200, CDHR1, CEP44, CHMP4C, CNKSR3, CYREN, DCBLD1, DEFB1, DLX3, DNAH5, DND1, DTX4, EPOR, FAM131A, FOXD4L4, GABARAPL1, GABRR2, GSTZ1, GZMK, H3-4, HEXA, HORMAD1, HPS6, HSBP1L1, HSD17B2, HSD17B3, HTATIP2, HYAL3, IL10RB, IMPG2, IRF6, JOSD1, LCK, LRTM3, LTB4R, LTBP2, LYST, MAGI3, MICA, MIGA2, MMP23B, MOCOS, MPST, MPZL3, MYLIP, NECTIN4, NGEF, NPC1, NYAP1, ODAM, OR1J4, OR1Q1, PDCD1, PDLIM5, PIK3CB, PINK1, PNPLA8, PPTC7, PROZ, PRSS16, PTGER1, QRICH2, RAET1G, RALBP1, RASEF, RASGEF1B, RASGRP4, RBP7, RFLNB, RNF19B, S1PR4, SCGB2A2, SERHL2, SFT2D2, SGSM1, SH3GLB2, SIDT2, SLC26A8, SLC43A2, SLC60A1, SMYD2, SNX25, SPTLC3, STXBP1, SYN3, SYNE3, TAOK1, TAS2R43, TCAP, TGM4, TMPRSS13, TRMT10C, TRPC5, TST, UBE2H, UPK1B, VSIG2, WDR82, WDR91, ZC3HAV1, ZNF234, ZNF417, ZNF486, ZNF552, ZNF578, ZNF600, ZP1

Column: 12958_2021_871_MOESM3_ESM.xlsx-down-SYMBOL
Caption: of 8 adenomyosis cases and 5 control endometrial samples with confirmed receptive phase provided **3**  Additional file 3
Genes (186): ACOT7, ACP5, ACVR1C, ADAMTSL1, ADGRF3, ADGRL4, AK5, ALPK3, AMIGO1, ANKS1B, ANO4, APP, ASAH2, ATP1B2, ATP2C2, B9D1, BGN, BICC1, BST2, BUB1B, C12orf75, CADM4, CARD10, CCDC198, CCDC82, CCER2, CD109, CD1C, CD209, CDH15, CDH24, CDH6, CEACAM19, CHL1, CHRNA7, CISD1, CLEC7A, CMC1, CNTNAP3, CNTNAP3B, COL21A1, COL26A1, COL4A6, CPSF1, CPVL, CRYL1, CYBB, CYGB, DCDC2, DHX58, DOK5, EIF2AK2, EPM2A, ERC2, ERN2, FAM81A, FAT1, FAT2, FGD2, FGFR4, FGL2, FILIP1, FOXC1, FSD1, FUT3, GBGT1, GNAI1, GNG10, GNRHR, GOLGA8T, GRIN3A, GSTO1, HBB, HTR1D, IFI35, IFI44L, IFIT1, IFITM1, IHH, INKA1, ISG15, KCTD14, KLHL14, KLK10, KRT7, LAMP3, LIPH, LMO4, LY6E, MALRD1, MLKL, MRPL1, MSI2, MUC13, MUC5B, MX1, MYH11, MYO7B, MYOM3, NOSTRIN, NPNT, OAS2, OAS3, OGDHL, PALLD, PARP10, PCDHA9, PCNX2, PDCD2L, PDE1C, PDE3A, PIERCE1, PLEKHA6, PLEKHS1, PLG, PLS1, PLXNB3, POTEJ, PPARGC1A, PPIC, PPM1J, PPP1R27, PTPRZ1, PXYLP1, RAB39A, RASL10A, RBL1, RBPMS, RELN, RFX2, RGL1, RGS7BP, RHOJ, RNASE1, RNASE6, RNF113B, RORB, RTP4, RUNDC3A, SAMD9L, SCAMP5, SCIN, SELL, SEMA3E, SETD9, SHISA3, SIGLEC5, SKA3, SLC14A1, SLC15A3, SLC2A3, SLC2A5, SLC46A3, SLC4A10, SLC7A11, SMARCE1, SOCS2, SOD3, SOHLH2, SPEG, STAT1, STK32B, SUSD2, TBXAS1, TCEAL5, THSD7A, TLR10, TMEM119, TMEM150C, TMEM252, TMEM71, TMPRSS11D, TMPRSS3, TNNI1, TRIM14, TRIM22, TRPM8, TSPAN33, TSPAN8, UBA7, UBE2E2, WFDC1, XG, YBEY, ZNF215, ZNF267

Column: 12958_2021_871_MOESM1_ESM.xlsx-Adenomyosis_literatura-Gene
Caption: endometrial receptivity in adenomyosis. DEGs were applied for enrichment reanalysis with lists of 42, **1**  Additional file 1
Genes (40): AKR1B10, ATP12A, ATP1A2, C15orf62, CACNA1E, CDKN3, CHD5, CLDN4, COL11A1, COL8A1, CYP3A7, ERCC6L, FNDC1, GPR78, HOXA10, IL10, ITGB3, KCNA4, KLF12, LIF, LIFR, LIPH, LTF, MB, MISO1, MMP20, NR4A1, PSG6, SCGB2A2, SPC25, SPINK2, SPP1, SST, STAT3, SULT1E1, TBX15, TCN1, TMEM190, TMPRSS11B, TUBAL3

Column: 12958_2021_871_MOESM1_ESM.xlsx-Endometriosis_literature-Gene
Caption: endometrial receptivity in adenomyosis. DEGs were applied for enrichment reanalysis with lists of 42, **1**  Additional file 1
Genes (141): ABCB11, ABCC3, ACKR1, ACO2, ADGRF1, AFF4, AGT, AIMP1, ALPI, AMY1A, AMY2A, AMY2B, ANXA2, ANXA5, AOC1, ATF3, BST2, C1QA, C1QTNF6, CA1, CA12, CASP5, CCBE1, CCL3, CCL3L1, CCL3L3, CCL8, CCN1, CCT8, CDA, CDK5R1, CELF1, COL12A1, CORO1B, CRABP1, CRISP3, CST7, CTSW, CWH43, CXCL2, CYP3A5, DDIT4L, DDX17, DEPP1, DLG5, DNAJC3, DST, EDNRB, EGR1, EGR2, EGR3, EIF1, EIF4A1, EIF4A2, ENPP3, FMN2, FOS, FOSB, GALP, GSN, GUCY1B1, GZMA, HACD1, HOXA9, HPCAL4, HSP90B1, IFNA21, IL6, IMMT, JUNB, KCNK2, KRIT1, KRT18, KRT5, KRTAP19-2, LAMA3, LCK, LONRF2, LPP, LRRD1, LTB4R2, LUZP1, MALL, MAP4, MAPK8, MET, MMP26, MUC7, MYL12A, NCR1, NFAT5, NR4A1, NR4A3, PAX8, PCSK5, PCYOX1, PDHB, PER1, PITX1, PLEK, PLEKHA2, POMZP3, PRDX6, PRIM2, PRRC2C, PTAFR, RBBP4, RGS1, RIF1, RIN1, RNF150, RNH1, RSRP1, S100A3, S100A8, SAP30L, SCG2, SCGB2A2, SEMA3C, SERPINB8, SHB, SLA, SLC15A4, SLC1A1, SLC44A2, SMG1, SOCS3, SON, TAF6L, TGFB3, THRAP3, TRIM15, TRPM6, TUBA1C, VEGFA, VHL, VIM, YBX1, YWHAE, ZFP36, ZIC2

Column: 12958_2021_871_MOESM1_ESM.xlsx-Healthy_uterus_literature-Gene
Caption: endometrial receptivity in adenomyosis. DEGs were applied for enrichment reanalysis with lists of 42, **1**  Additional file 1
Genes (150): ABCC3, ACADSB, ADAMTS1, ALPL, AMIGO2, ANG, ANO1, ANXA2, ANXA4, AOX1, APOD, ARG2, ARID5B, ASPM, ATP1B1, ATP6V0E2, ATP6V1A, BARD1, BCL6, BUB1B, C1R, C4BPA, CAPN6, CATSPERB, CCNB2, CDA, CDC20, CDK1, CENPE, CEP55, CFD, CLDN4, CLU, COL16A1, COMP, CP, CRABP2, CSRP2, CTNNA2, CXCL13, CXCL14, DDX52, DEFB1, DEPP1, DEPTOR, DKK1, DLGAP5, DPP4, DYNLT3, ECI2, ECM1, EDN3, EDNRB, EFNA1, ENPEP, EPHB3, FANCI, FOSL2, FXYD2, G0S2, GABARAPL1, GADD45A, GALNT12, GALNT4, GAS1, GAST, GBP2, GDF15, GPX3, GREM2, HABP2, HEY2, HLA-DOB, HPSE, IDO1, IL15, IMPA2, KCNG1, KIF11, KIF20A, KIF4A, KMO, KRT7, LAMB3, LIF, LMCD1, LMOD1, LRRC17, LYPD3, MAOA, MAP2K6, MFAP2, MFAP5, MMP26, MPPED2, MSX1, MT1G, MT1H, MT2A, MTCL1, NDC80, NDRG1, NDRG2, NNMT, NRG2, OLFM1, OLFM4, PAEP, PAQR4, PBK, PENK, PLA1A, PLAAT3, PLAAT4, PMEPA1, POLD4, POSTN, PRC1, PRKCQ, PRR15L, PRUNE2, PTPRR, RASSF2, RETREG1, RNASE4, RPRM, S100A1, S100A4, S100P, SCGB2A2, SERPINA5, SERPING1, SFRP4, SLC1A1, SNX10, SOD2, SORD, SOX17, SPDEF, SPP1, SYNE2, TACC3, TAGLN, TBC1D2, TCN1, THBD, TMSB15A, TOP2A, TRH, TSPAN8
